Paper: PMC10279780
Source: Rummagene, which extracts columns of genes from supplementary tables. Genes are given as human symbols even where the study used another organism, and not in the table's order.

Column: mmc2.docx-0-
Caption: Multimedia component 2
Genes (5): C2, C4A, C5, C3, C6
